Gene lists read by software from the paper's tables and supplementary files (Rummagene). Names were converted to human gene symbols, whatever the organism studied; row order is not kept.

Genes (5): STATH, CA1, CA3, CYP27A1, CA2
Column: pone.0084726.s012.pdf-0-Unnamed_0; pone.0084726.s010.pdf-0-Unnamed_0
Caption: Levels of mHTT in the brain, however, did not correlate with age-matched behavioral performance (**Table S11**)  Correlations of mHTT levels versus behavioral performance. Correlations of post-mortem (19 weeks) total mHTT and nuclear inclusions (Nuc mHTT) against behavioral phenotypes exhibited by R6/1 mice between 15 and 19 weeks of age, presented as Pearson r values. LMA = locomotor activity in an open field, GS FL = grip strength of the forelimbs, GS 4L = grip strength of the fore- and hind limbs, TM CL = swimming T-maze cue learning, TM CR = swimming T-maze cue reversal, STR = striatum, CTX = cortex, DG = dentate gyrus, CA1 = hippocampal CA1 subfield, CA2 = hippocampal CA2 subfield, CA3 = hippocampal CA3 subfield. *Statistically significant after Bonferroni Correction (adjusted p value 0.0017).(PDF)  Click here for additional data file

Paper: PMC3868608
